Paper: PMC3784411
Source: Rummagene, which extracts columns of genes from supplementary tables. Genes are given as human symbols even where the study used another organism, and not in the table's order.

Column: pone.0076560.s003.xls-Sheet1-Table_S3_MicroRNA_regulated_gene_expression_changes_a
Caption: genes that were affected by miRNA expression during infection by greater than 1.5 fold (**Table S3**)  MicroRNA regulated gene expression changes during influenza virus infection. (XLS)  Click here for additional data file
Genes (168): ADGRG1, ALDH9A1, AMZ2, AP1M1, AP1S2, API5, ARHGAP1, ARPC1A, ARPC1B, ARPC5, AXL, BABAM1, BIRC5, BRI3, C5orf15, CALM1, CAP1, CASP2, CAV1, CCND1, CDC20, CDC25B, CDK4, CDKN1A, CDKN3, CEMIP2, CERS6, CLDN2, CMC2, CNN3, COPZ1, CORO1C, COXFA4, CRIP2, CSRP1, CYB5B, DEGS1, DERA, DMAC2, EPDR1, ERAL1, EVL, EZR, FAM120AOS, FAM3C, FHL2, FLOT2, GABRA5, GBE1, GLRX5, GNB1, GNPDA1, GTF2E2, GYG1, HDAC1, HMBS, HMGN2, HMGN4, HNRNPAB, HNRNPUL1, HPCAL1, HSBP1, IFNL1, IFNL2, IGFBP7, IMP4, JPT1, KXD1, LCLAT1, LDHA, LMAN2L, LRP3, LSM2, LYPLAL1, MAP2K1, MAPK6, MCFD2, MCM3, MCM7, MED28, METAP1, MLEC, MMGT1, MOB4, MRPL18, MRPL3, MRPS12, NAP1L1, NCEH1, NSA2, ODC1, PABIR2, PBK, PDHA1, PDLIM7, PEA15, PNPO, PODXL, PPARG, PPCS, PPIL3, PPP1CA, PPP1R11, PRDX6, PSMD8, PSME3, RAB8A, RBPMS2, RCC2, RDH11, RFC5, RPS9, RRAS, RTL8A, RTL8C, RUSF1, SCO1, SF3A3, SIRPA, SKP2, SLC25A39, SLC2A3, SLC39A1, SLC66A3, SNRNP27, SRM, SRSF6, SSRP1, STK24, STK39, STRAP, SURF4, TAX1BP3, TBC1D7, TFG, TGFBR2, TGM2, TK1, TM4SF4, TMEM109, TMEM123, TMEM97, TOMM20, TOP2A, TPGS2, TPRG1L, TRMT112, TSEN15, TUBA1A, TUBA1C, TUBA4A, TUBB, TUBB4B, TXNRD1, UBE2C, UBE2I, UBP1, UQCRFS1, URI1, UROS, VAMP7, VPS25, WDR41, YIPF4, ZDHHC16, ZDHHC8, ZWILCH, ZYX
